Gene lists read by software from the paper's tables and supplementary files (Rummagene). Names were converted to human gene symbols, whatever the organism studied; row order is not kept.

Genes (229): AHR AIRE APEX1 AR ATF4 ATF6 ATN1 BCL6 BHLHA15 BHLHE40 CARHSP1 CASR CBX2 CBX5 CCND1 CD1B CDX1 CDX2 CEBPA CEBPB CIITA CNOT7 CREB1 CREB3L3 CREBBP CRY2 CTCF CTNNB1 CUL1 CYP27B1 DNAJB6 DNMT3B DOT1L DRAP1 E2F1 EDF1 EGLN3 EGR1 EHF ELF3 ELF4 EP300 EPAS1 ERG ESR1 ESR2 ESRRA ESRRG ETS2 ETV5 FLI1 FOS FOXA1 FOXA2 FOXA3 FOXG1 FOXN2 FOXO1 FOXO3 FTH1 FUBP1 GATA1 GATA2 GATA4 GFI1 GLI1 GPBP1 GTF2H4 HDAC1 HDAC2 HDAC5 HIF1A HLTF HMG20A HNF1A HNF1B HNF4A HNF4G HNRNPD HOXA10 HOXA9 HOXD10 HSF1 HSF2 HTT IGHMBP2 IRF2 IRF3 IRF4 ITSN1 JUN JUND KAT2B KDM1A KDM8 KLF11 KLF15 KLF3 KLF4 LHX1 LPIN1 MAFB MAPK8IP1 MAX MBTD1 MDM4 MED1 MED14 MLXIPL MNT MTBP MTDH MTOR MXD1 MYC MYCL MYCN NCOA1 NCOA2 NCOA4 NCOR1 NFAT5 NFE2L2 NFKBIA NFYA NFYB NFYC NKX2-1 NKX2-3 NKX3-1 NLRC5 NPY NR0B2 NR1D2 NR1H3 NR1H4 NR1I2 NR1I3 NR2F1 NR2F2 NR3C1 NR4A1 NRIP1 NSD1 ONECUT1 PARP9 PAX3 PDX1 PGR PITX2 PLAGL1 PML PNKP POLG POU5F1 POU6F1 PPARA PPARD PPARG PPARGC1A PPARGC1B PRDM1 PRKN PSMA2 PSMB1 PSMC4 PSMD6 RAD21 RARA RARB RELA RFX4 RFX5 RFXANK RFXAP RORA RORC RPL11 RRP1B RXRA RXRB RXRG SAP18 SATB1 SETBP1 SI SIN3A SIRT1 SIRT6 SKP2 SMAD3 SMAD4 SMARCA4 SMC3 SP1 SPI1 SREBF1 SREBF2 STAT3 STAT5A STAT5B STAT6 TAF1 TAL1 TBP TCF12 TCF3 TCF7L2 TFAP2A TGFB1I1 THRA THRB TMPO TP53 TP63 TP73 TRIM24 TRRAP TWIST1 VDR WDR77 WT1 XBP1 YAP1 ZBED1 ZBTB20 ZFHX3 ZNF277 ZNF496
Column: jciinsight-6-148920-s202.xlsx-Supplementary_Table_2D-Supplementary_Table_2D_Related_to_Figure_2G_See_Table_S2B_for_gene_list
Caption: Supplemental table 2

Genes (291): ABCA5 ACAA2 ACE2 ACSF2 ACSL5 ACTG1 ACY1 ADA ADCK5 ADH4 AGR2 AKR1B10 AKR1B15 AKR7A2 ALDOB ANKRD11 ANKRD9 ANXA10 ANXA13 APOA1 APOA4 APOB AQP10 ARGLU1 ATP1B3 ATP5F1E ATP5ME ATP5MF ATP8B2 B2M B3GNT8 BKGD BMF BST2 BTNL3 C17orf78 C1QTNF12 C8G CCL25 CCL5 CCND2 CD151 CD36 CD55 CD59 CD74 CDHR2 CEACAM6 CHCHD10 CHN2 CIAO2B CNKSR3 COX6B1 COX8A CRYL1 CTSD CTSE CTSZ CYBA CYP27A1 CYP2C18 CYP3A4 CYP3A5 CYP4F12 CYP4F2 DAP DDR1 DDX56 DDX60 DEFA5 DGAT1 DHDH DIDO1 DMBT1 DNTTIP2 DTX3L DUSP1 ECHDC2 EDF1 EDN3 EGR1 EIF4G2 ELOB ENPEP ENPP7 EPRS1 ERICH4 ETNK1 EXOC3L4 FAM3D FBP1 FBXO2 FKBP1B FOLH1 FOS FOSB FTH1 FUCA1 FUOM GABRE GADD45B GALNT6 GBP2 GCHFR GCLM GSTA1 GSTA2 HBB HDGF HDHD3 HDLBP HEBP1 HELZ2 HERC6 HLA-A HLA-B HLA-DMA HLA-DMB HLA-DPA1 HLA-DPB1 HLA-DQB1 HLA-DRA HLA-DRB1 HLA-DRB5 HLA-E HLA-F HMGCS2 HSPA1A HYI ID1 IDNK IER2 IFI27 IFI27L2 IFI44 IFI44L IFI6 IFIT1 IFIT3 IFITM3 IL32 IRF1 IRF7 ISG15 JCHAIN KLF4 KLF6 KRT19 LAMP1 LAMP2 LGALS9 LRATD1 LY6E MCRIP2 MDK MEIS2 MEP1A MEP1B MGAM MME MOGAT2 MOV10 MRPL41 MS4A8 MT-ATP8 MT-CO2 MT-CYB MT-ND2 MT-ND3 MTSS2 MX1 MX2 MYO15B MYO1A NDUFS7 NELFE NHERF4 NPC1L1 NPNT NUCLEOLIN OAS1 OASL OTOP3 PARP14 PARP9 PBLD PBRM1 PBXIP1 PCK2 PFKP PGGHG PHB1 PHGR1 PLAAT4 PLSCR1 PNN PPDPF PPIA PRAP1 PSMB8 PSMB9 PTGR1 PTPRD RAD23A RAMP1 RARS1 RBBP6 REG1A RESF1 RHOB RIGI RMDN3 RNASE1 RNASEH2C RNPC3 RPL10 RPL13 RPL17 RPL28 RPL35 RPL37 RPL4 RPL41 RPL7 RPL9 RPLP0 RPLP1 RPS15 RPS19 RPS3A RPS8 RSAD2 S100A11 S100A6 S100G SAMD9 SAMD9L SCO2 SECTM1 SELENOP SERF2 SERPINA1 SIK1 SLC11A2 SLC13A2 SLC15A1 SLC19A1 SLC25A37 SLC25A5 SLC25A6 SLC2A12 SLC2A5 SLC30A1 SLC39A14 SLC46A1 SLC52A1 SLC5A1 SLC5A9 SLC6A19 SMIM5 SON SPAG4 SULT1A2 SULT2A1 SUOX SYF2 TAPBP TAX1BP3 TGOLN2 TLE5 TM4SF20 TMEM176B TMEM253 TMEM37 TMPRSS15 TNFRSF14 TNFRSF1A TNFSF10 TPT1 TREH TRIM15 TSPO UGT2B7 UNC5CL UQCRC1 VIT WASF2 XAF1 YWHAE YWHAZ ZNF91
Column: jciinsight-6-148920-s203.xlsx-Supplemental_Table_3B-Supplemental_Table_3b
Caption: Supplemental table 3

Genes (745): ABCA1 ABCB6 ABCC2 ACBD3 ACKR2 ACOX1 ACVR1C ADCYAP1 ADIPOQ ADORA3 ADRA1A ADRA1B ADRA1D ADRB3 AFP AGR2 AGT AGTR1 AHNAK AHR AIFM1 AIRE AKIRIN2 AKT1 ALKBH1 ANG ANKS1A ANTXR1 AP1M1 AP2M1 AP3B1 APC APEX1 APLN APOA2 APOA4 APOB APOE APP AR ARF6 ARHGEF11 ARHGEF17 ARHGEF28 ARL16 ARNT ASCL2 ATF1 ATF2 ATF3 ATG7 ATP1A2 ATP1B3 ATP6V0C AVP AXIN1 AZGP1 B2M BACH1 BAG4 BAK1 BAX BCL2L11 BCL3 BCL6 BCLAF3 BCOR BHLHA15 BHLHE40 BID BIRC5 BLM BLVRA BMX BRAF BRCA1 BRD4 BSCL2 BTK C1QL1 C5 CAB39L CALCA CAMK4 CASR CAT CAV1 CBX2 CBX5 CCK CCL5 CCND1 CCR5 CD244 CD28 CD300LF CD36 CD40 CD40LG CD44 CDC73 CDK5R2 CDK9 CDKN2A CDX1 CDX2 CEBPA CEBPB CERK CETP CFH CFTR CGAS CHCHD4 CHRM1 CHRM2 CHRM3 CHUK CIAO1 CIITA CLDN7 CLEC11A CLEC12A CLTC CLUH CMKLR1 CNOT7 CNR1 COMMD1 CREB1 CREB3L3 CREBBP CREM CRP CSF1 CSF2 CSF2RA CSF2RB CSF3 CSHL1 CTCF CTNNB1 CTSG CXCL10 CXCL12 CXCR4 CYBB CYP19A1 CYP27B1 CYP2C9 CYP4V2 DACH1 DAP3 DCAF1 DCTN4 DDX4 DDX5 DGAT1 DHX9 DLK1 DNASE2 DNMT3B DOCK8 DRAP1 DRD1 DTX1 DYSF EBF1 EBI3 EDN3 EGF EGFR EGR1 EGR2 EIF2AK2 EIF2AK4 EIF4E EIF4EBP2 EIF4G2 ELAVL1 ELF5 ELK1 ELK3 ELK4 ELL EMD EP300 EPCAM EPGN EPHB1 EPO ERBB2 ERFE ESR1 ESR2 EXOSC10 EZH2 F2R F2RL3 FAAH FADD FAM3B FANCC FAS FASLG FBXL5 FBXO25 FBXW7 FCER1G FCGR2A FCGR2B FDFT1 FECH FGF14 FGF19 FGF21 FLCN FLI1 FLOT2 FLT1 FLT3 FLVCR1 FOS FOSB FOXA2 FOXA3 FOXN2 FOXO1 FOXO3 FREM1 FTH1 FTL FTMT FZD9 GAB1 GAB3 GABRG2 GAD1 GAST GATA1 GATA2 GCLM GCNT1 GDF2 GFRA2 GH1 GLI3 GNA13 GNAQ GNAT3 GNB1 GNB2 GNLY GNRH1 GNRH2 GPBP1 GPER1 GPHA2 GPHB5 GPR17 GRAP GSTO1 GTF2H4 H1-1 HCRT HDAC1 HDAC3 HDAC5 HERC5 HFE HLTF HMGA1 HNF1A HNF1B HNF4A HNF4G HNRNPA2B1 HNRNPD HOXA5 HRAS HTT IARS1 ICAM1 ID2 ID3 IDH1 IFI30 IFIH1 IFITM1 IFNA10 IFNA14 IFNA16 IFNA17 IFNA2 IFNA21 IFNA4 IFNA5 IFNA6 IFNA7 IFNA8 IFNAR1 IFNAR2 IFNB1 IFNE IFNG IFNGR1 IFNGR2 IFNK IFNL1 IFNL2 IFNL3 IFNL4 IFNLR1 IFRD1 IGF1 IGF1R IGF2 IGHMBP2 IKBKB IKBKE IKBKG IKZF2 IKZF3 IL10 IL10RA IL13 IL15 IL1A IL1B IL1R1 IL1RN IL2 IL21 IL22 IL27 IL2RA IL2RG IL3 IL32 IL4 IL5 IL6 IL6ST ILF3 ING1 INS INSR INTS11 IPMK IRAK4 IRF1 IRF2 IRF3 IRF4 IRF5 IRF7 IRF8 IRF9 IRGM IRS2 ISCU ISG15 ITK JAK1 JAK2 JMJD1C KAT2B KCNE3 KCNIP3 KCNN4 KCTD10 KDM1A KDM6B KHK KIDINS220 KIFAP3 KISS1 KITLG KLB KLF13 KLF2 KLHL21 KRAS KRT8 LARP1 LCK LDLR LEP LEPR LHX1 LIF LIPC LIPE LPCAT3 LPL LRBA LRPPRC LYL1 MACROH2A1 MAFB MAFK MAP3K1 MAP3K7 MAPK1 MAPK3 MAPK8 MAPK8IP2 MAPK9 MAPT MAT1A MAVS MAX MED1 MED14 MEMO1 MEX3A MLXIPL MMS19 MNT MRGPRX1 MRPL12 MRTFA MRTFB MSC MSR1 MTBP MTOR MTPN MTTP MUC1 MYC MYCBP MYCN MYD88 MYL2 MYOF N4BP1 NAB2 NANOG NCF1 NCOA2 NCOR1 NDUFAF3 NELFB NF1 NFAT5 NFATC2 NFE2L2 NFKB1 NFKB2 NFKBIA NFKBIB NFYA NFYC NGLY1 NHERF1 NHLRC1 NIPBL NKX2-1 NKX2-3 NKX3-1 NLRC5 NLRP12 NMB NMRAL1 NOD1 NOS1 NOX4 NPC1 NPS NPVF NR0B2 NR1D1 NR1H4 NR1I2 NR1I3 NR2F1 NR3C1 NR3C2 NR4A1 NRAS NRF1 NRP1 NRTN NSD1 NSD2 NSUN3 NTF3 NTRK1 NTRK2 NUBP1 NUCLEOLIN OAS1 OMG OSM OSMR P2RX7 PAF1 PAK2 PARP9 PAX3 PDE4B PDLIM2 PDX1 PF4 PGR PIAS2 PIGA PIK3C3 PIK3CG PIK3R1 PKD1 PKM PLCG1 PLTP PML PNKP PNPT1 POLG POMC POR POU2AF1 POU2F1 POU2F2 POU4F3 POU5F1 PPARA PPARD PPARG PPARGC1A PPARGC1B PPY PRDM1 PRDM16 PRKAG3 PRKCA PRKCD PRKRA PRL PRNP PRPF4 PSMC5 PSMD6 PTCD1 PTGER4 PTGES PTGS2 PTH QKI RAB5B RAB7A RAC2 RACK1 RAD21 RAMP3 RARA RARB RARG RARRES2 RASSF1 RC3H1 RCAN1 RECQL REL RELA RET RFX4 RFX5 RFXANK RFXAP RHO RICTOR RIGI RILP RING1 RLN2 RNASEH2A RNASEH2B RNASEL RND2 RNF138 RNF20 RORA RORC RPS15 RPS19 RPS6KA2 RPS6KA4 RPS6KA5 RXRA S100P S1PR2 SAFB SAFB2 SAMHD1 SAMSN1 SARM1 SASH1 SATB1 SBDS SCAP SCARB1 SCN1B SCN7A SCT SFTPA1 SGMS2 SGPL1 SHC1 SI SIN3A SIN3B SIRT1 SIRT3 SLC13A1 SLC15A4 SLC1A2 SLC51A SLC9A3 SLC9A9 SMAD1 SMAD3 SMAD4 SMARCA4 SMARCA5 SMARCE1 SMC3 SMCR8 SMG6 SMPD1 SNAP91 SNCA SOCS1 SOD1 SOX11 SOX4 SP1 SP100 SP110 SP3 SPI1 SPIB SPIN1 SPINDOC SPTBN1 SQSTM1 SRC SREBF1 SREBF2 SRF SSTR2 STAR STAT1 STAT2 STAT3 STAT5A STAT5B STAT6 STING1 STK11 STOX1 SUMO2 SUMO3 SUPT16H SYVN1 TAB1 TAF12 TAF4B TAF9 TAL1 TAP1 TAPBP TARDBP TAX1BP3 TBK1 TCF3 TCF4 TERT TFAP2A TFAP4 TFEB TFF3 TFRC TGFB1 TGFB1I1 TGM2 TH THPO THRB TICAM1 TICAM2 TLE1 TLE3 TLR2 TLR3 TLR4 TLR7 TLR9 TMEM184A TNF TNFRSF1A TNFSF10 TNFSF11 TNK1 TONSL TOR2A TP53 TP63 TP73 TREM1 TREX1 TRIM24 TRIM37 TRPC6 TRPM3 TRPV1 TRPV4 TRRAP TSC2 TSHZ3 TWNK TXN UBA7 UBE2L6 UBE2V1 UCN UCP1 VCAN VCP VDR VEGFA VIPR1 VLDLR WNT1 XBP1 XRCC6 YAP1 YBX1 YOD1 YY1 ZBED2 ZBTB7A ZFHX3 ZNF395 ZNF496
Column: jciinsight-6-148920-s203.xlsx-Supplementary_Table_3C-Supplementary_Table_3C_Related_to_Figure_3D_See_Table_S3B_for_gene_list
Caption: Supplemental table 3

Genes (1731): A1CF AARS1 ABCA4 ABCA5 ABCC2 ABCD3 ABHD2 ABHD3 ABHD6 ABLIM1 ACACB ACADS ACBD5 ACO1 ACOT7 ACOX1 ACP1 ACSF2 ACSS1 ACTG1 ACTN4 ACTR2 ACVR2A ACY1 ADA ADCK5 ADD1 ADH4 ADH6 ADI1 ADIRF ADNP2 ADTRP AFDN AFG3L2 AFTPH AGGF1 AGPAT2 AGPAT3 AGR2 AGR3 AHCYL1 AHSA1 AIFM1 AIMP2 AKAP17A AKAP9 AKR1B10 AKR1B15 AKR7A2 AKR7A3 ALAD ALDH1A1 ALDH3A2 ALDH9A1 ALDOA ALDOB AMFR ANAPC11 ANAPC16 ANAPC5 ANK3 ANKRD11 ANKRD12 ANKRD17 ANKRD36C ANKRD40CL ANKRD9 ANO6 ANO7 ANP32B ANP32E ANTKMT ANXA10 AP2S1 AP3D1 AP3S1 APEX1 APLP2 APOA1 APOA4 APOB APOBEC1 APOL1 APOL3 APRT AQP10 AQP3 ARAF ARAP2 ARCN1 ARFGAP1 ARFGAP3 ARFGEF1 ARFGEF2 ARGLU1 ARHGAP12 ARHGAP21 ARHGAP27 ARHGAP35 ARHGDIA ARHGDIB ARHGEF12 ARHGEF16 ARID4A ARID4B ARIH2 ARL14 ARL5A ARL6IP1 ARL6IP5 ARLN ARPC1A ARPC5 ARRB2 ARRDC3 ASAH1 ASAH2 ASAP1 ASCC3 ASRGL1 ATAD2B ATF3 ATF4 ATG12 ATIC ATN1 ATP1B3 ATP2A3 ATP2B1 ATP2C1 ATP2C2 ATP5F1A ATP5F1C ATP5F1D ATP5F1E ATP5MC2 ATP5MC3 ATP5ME ATP5MF ATP5MG ATP5MJ ATP5MK ATP5PB ATP5PD ATP5PO ATP6V0A1 ATP6V1A ATP8B2 ATRN ATXN7L3B AUP1 AVPI1 AZGP1 B2M B3GNT8 BACE2 BAD BAG1 BAG6 BAIAP2L1 BAIAP2L2 BAZ2A BBX BCAS1 BCL2L1 BCL2L14 BECN1 BFAR BHLHE40 BICDL2 BIRC2 BIRC6 BKGD BLCAP BLTP1 BLVRB BMF BNIP5 BPHL BPTF BRD1 BRD8 BRI3 BRWD1 BSDC1 BSG BST2 BTBD6 BTG1 BTN3A2 BTNL8 C11orf68 C12orf57 C17orf78 C19orf12 C19orf33 C1QTNF12 C1orf122 C2orf68 C5orf24 C6orf141 CA2 CAB39 CACYBP CALCOCO2 CALR CAMK2D CAMLG CAND1 CANT1 CANX CAP1 CAPN1 CAPN2 CAPN8 CAPZA1 CAPZA2 CARD10 CARD16 CASP7 CAT CBFA2T2 CBLC CBX3 CBX4 CCAR1 CCAR2 CCDC125 CCDC25 CCDC32 CCK CCL25 CCL28 CCL5 CCND2 CCND3 CCNDBP1 CCNH CCNL1 CCNT2 CCNY CCT5 CCT7 CD151 CD46 CD55 CD59 CD63 CD68 CD74 CD8A CD96 CDC37 CDC42BPB CDC42EP4 CDC42SE2 CDC50B CDC5L CDHR2 CDK5RAP3 CDKN1A CDKN2B CDS1 CDV3 CDX1 CEACAM6 CEBPZ CENPB CEP350 CEP57 CEP70 CERK CERS6 CFLAR CGN CGREF1 CHCHD1 CHCHD10 CHD1 CHD1L CHD7 CHD8 CHMP1B CHMP2A CHN2 CHP1 CHP2 CHTOP CIAO2A CIAO2B CIB1 CIDEB CIRSR CISD3 CITED2 CKAP4 CLASRP CLCA1 CLCN3 CLDN15 CLDN23 CLDN3 CLINT1 CLSTN1 CLTA CLUH CMBL CMPK1 CMPK2 CMTM4 CNIH1 CNIH4 CNKSR3 CNN2 CNN3 CNOT2 CNTROB COBL COPA COPB2 COPE COPG1 COPS2 COPS5 COPZ1 COX14 COX17 COX20 COX5A COX5B COX6B1 COX6C COX7A2 COX7B COX7C COX8A COXFA4 CPD CPNE3 CPSF6 CPT1A CPTP CRAT CREB1 CREB3L1 CREBBP CREBRF CRLS1 CRNKL1 CROT CRYL1 CRYZ CSDE1 CSNK1A1 CSNK1D CSNK1G2 CSNK1G3 CSNK2A1 CTBP1 CTBP2 CTDSP1 CTSC CTSD CTSH CTSS CTTN CUL5 CUTA CWC25 CWF19L2 CYB561 CYB5B CYB5R3 CYBA CYBC1 CYC1 CYCS CYLD CYP27A1 CYP2C18 CYP2S1 CYP3A4 CYP3A5 CYP4F12 CYP4F2 CYRIB DAD1 DAP DAZAP1 DDAH2 DDI2 DDOST DDR1 DDX24 DDX27 DDX39A DDX46 DDX52 DDX56 DDX60 DECR1 DEFA5 DEK DENND1B DENND5B DENR DGAT1 DGLUCY DHDH DHRS3 DHRS7 DHX16 DHX29 DHX32 DHX38 DICER1 DIDO1 DIP2A DLG1 DLL1 DLL4 DMAC1 DMBT1 DNAJB1 DNAJB2 DNAJB9 DNAJC10 DNAJC22 DNAJC4 DNAJC5 DNTTIP2 DOP1A DOP1B DPM3 DPYSL2 DRG1 DRG2 DSC2 DSG2 DSP DST DTX4 DUSP1 DUSP3 DVL1 DYNC2I2 DYNLL1 DYNLL2 DYNLRB1 DYNLT1 DYRK2 EAPP EBAG9 EBP ECE1 ECH1 ECHS1 ECI2 ECPAS EDF1 EDN3 EEA1 EEF1A1 EEF1B2 EEF1D EFNA1 EGFR EGLN3 EGR1 EIF2A EIF2AK2 EIF2S1 EIF2S2 EIF3A EIF3D EIF3I EIF3L EIF4B EIF4G2 EIF5A EIF5B ELAPOR1 ELF1 ELF2 ELF3 ELOB EMC10 EMC4 EMC7 EML4 EMP2 ENPEP ENPP3 ENPP7 ENSA EP300 EPC1 EPS8 EPS8L1 EPSTI1 ERAP1 ERAP2 ERGIC1 ERGIC3 ERH ERICH1 ERICH4 ERLEC1 ERLIN1 ERN2 ERP44 ESRP2 ESRRA ETF1 ETFA ETHE1 ETNK1 ETS2 EVI5 EXOC1 EXOC3 EXOC3L4 F10 F3 FAM111A FAM120A FAM120AOS FAM177A1 FAM3D FAM50A FAM53B FARP2 FBP1 FBXO11 FBXO2 FBXO6 FCGRT FEM1C FER1L6 FERMT3 FEZ2 FGD4 FHL2 FKBP15 FKBP1B FKBP2 FLNB FLVCR2 FMO5 FMR1 FNBP1L FNDC3A FOLH1 FOS FOSB FRZB FTH1 FUCA1 FUOM FUS FUT3 FUT8 FXYD3 FYB1 FZD5 G3BP1 G3BP2 GABRE GADD45B GADD45GIP1 GAK GALE GALNT1 GALNT3 GALNT6 GALNT7 GAPDH GATA4 GATA6 GATAD2A GATM GBE1 GBF1 GBP2 GCHFR GCLM GCN1 GCNT1 GCNT3 GDE1 GDI2 GFER GFPT1 GFUS GGA1 GHITM GIPC2 GLB1 GLG1 GLRX5 GLS GLUD1 GMDS GMPS GNA11 GNAI3 GNB2 GNG5 GNL3 GNPTG GOLGA2 GOLGA5 GOLGB1 GOLIM4 GOLM2 GORASP2 GPBP1 GPI GPR153 GPRC5C GPRIN2 GPRIN3 GRK5 GRSF1 GRTP1 GSN GSPT1 GSTA1 GSTA2 GSTO1 GTF2E2 GTF2F1 GUCA2B GUCY2C GUK1 GULP1 H1-10 H2AC6 HADH HADHA HAX1 HBB HDGF HDHD3 HEBP1 HECTD3 HELZ2 HEPACAM2 HERC1 HERC4 HERC6 HERPUD1 HES6 HGD HIBADH HID1 HIGD1A HIGD2A HINT1 HIP1R HIPK2 HIPK3 HLA-A HLA-B HLA-DMA HLA-DMB HLA-DPA1 HLA-DPB1 HLA-DQB1 HLA-DRA HLA-DRB1 HLA-DRB5 HLA-E HLA-F HLA-G HM13 HMGA1 HMGCL HMGCS1 HNRNPA0 HNRNPA2B1 HNRNPH2 HNRNPR HNRNPU HNRNPUL1 HOOK2 HP1BP3 HPCAL1 HSBP1 HSD17B10 HSD17B11 HSD17B2 HSD17B4 HSP90AB1 HSP90B1 HSPA1A HSPA1B HSPA5 HSPA9 HSPD1 HSPH1 HTATSF1 HUWE1 HYI HYOU1 IBTK ICAM3 ICE2 ICMT ID1 IDH1 IDH3B IER2 IER5 IFI16 IFI27 IFI27L2 IFI35 IFI44 IFI44L IFI6 IFIH1 IFIT1 IFIT2 IFIT3 IFITM3 IFNAR1 IFNGR1 IFNGR2 IFRD1 IFT54 IL32 IL6R ILF3 ILRUN IMP3 INF2 INO80E INTS11 IP6K2 IQGAP1 IQGAP2 IREB2 IRF1 IRF2BP2 IRF6 IRF7 IRS2 ISCU ISG15 ISG20 ISX ITGA2 ITGA3 ITGA6 ITGAV ITGB1 ITPRID2 ITSN2 IVD IVNS1ABP IWS1 IYD JAGN1 JAK1 JCHAIN JOSD1 JUN KARS1 KAT5 KAT6B KCMF1 KCNE3 KCNJ3 KCNK6 KDM3A KDM4A KDM5A KDM5B KDM7A KHK KHSRP KIAA0232 KIAA0319L KIAA1191 KIF13B KIF16B KIF1B KIF3B KLF3 KLF4 KLF5 KLF9 KLHL24 KLK1 KMT2C KPNB1 KRAS KRT18 KRT19 KRT8 KTN1 LAD1 LAMB2 LAMP1 LAMP2 LAMTOR4 LAMTOR5 LAP3 LAPTM4A LAPTM4B LCMT1 LDHA LDLR LENG8 LGALS2 LGALS3 LGALS3BP LGALS9 LMBRD1 LPIN2 LRATD1 LRBA LRP1 LRP5 LRPPRC LRRC1 LRRC26 LSM3 LSR LTBR LUC7L LUC7L3 LUZP1 LY6E LYRM7 LYZ MACO1 MADD MAGED1 MAGED2 MAL2 MALT1 MAOA MAP3K13 MAP3K2 MAP7D1 MAPK1 MAPK3 MAPK6 MAPK9 MAPKAPK2 MAPKAPK5 MARCKS MARK3 MARVELD2 MARVELD3 MAST2 MAT2A MAT2B MBD3 MBNL1 MBOAT2 MCRIP2 MDH1 MDH2 MDN1 ME2 MECOM MED15 MEF2A MEIS2 MEP1A MEP1B MFN2 MGAM MGAT4B MGST1 MGST3 MIA3 MICAL1 MICALL2 MID1IP1 MIDEAS MIEN1 MKLN1 MKNK2 MKRN1 MLEC MLF2 MLPH MLX MLXIP MME MMP24OS MOGAT3 MON1A MORF4L1 MOV10 MPND MPP1 MPPE1 MPST MRPL20 MRPL21 MRPL27 MRPL28 MRPL33 MRPL34 MRPL41 MRPL52 MRPL9 MRPS21 MRPS25 MRPS35 MS4A8 MSL1 MT-ATP6 MT-CO2 MT-CYB MT-ND2 MT-ND3 MT-ND6 MT1E MTF2 MTFR1L MTREX MTSS2 MTTP MUC2 MX1 MX2 MXD4 MYDGF MYL12A MYL12B MYO10 MYO15B MYO1A MYO1C MYO1E MYO6 MYRFL MYSM1 MZT2B N4BP1 N4BP2L2 NAA20 NANS NAPRT NBEAL1 NBL1 NBPF1 NCKAP1 NCOA4 NCOA7 NDUFA1 NDUFA13 NDUFA5 NDUFAB1 NDUFB1 NDUFB3 NDUFB4 NDUFB7 NDUFB9 NDUFC1 NDUFS4 NDUFS6 NDUFS7 NDUFS8 NDUFV1 NEDD4L NELFE NF1 NFATC3 NFE2L1 NFE2L2 NFIB NFKBIZ NFX1 NHERF4 NHSL1 NIBAN2 NIPAL2 NLRC5 NOP10 NOP53 NOP9 NOSIP NOSTRIN NPDC1 NPM1 NPNT NQO2 NR0B2 NR1H3 NR1I2 NR3C1 NR4A1 NRBP1 NRDE2 NSA2 NSRP1 NT5C3A NUB1 NUCB2 NUCLEOLIN NUDT14 NUDT16 NUDT8 NUFIP2 NXPE2 OAS1 OAS2 OAS3 OASL OFD1 ONECUT2 ORMDL3 OS9 OSBP OSBPL7 OSGEP OSTC OTC OTOP3 OTUB1 OTUD4 OVOL1 P2RX4 PAG1 PAIP2 PAK2 PALLD PAPSS2 PAQR7 PARD3 PARK7 PARP14 PARP4 PATJ PAWR PAXBP1 PBDC1 PBLD PBRM1 PBX1 PBXIP1 PCBD1 PCDH1 PCGF5 PCK2 PCLO PCM1 PCNP PCSK5 PCSK7 PDAP1 PDCD10 PDCD4 PDE4D PDE4DIP PDHA1 PDIA3 PDIA4 PDIA6 PDS5A PDXK PDZD8 PEBP1 PFDN5 PFKL PFKP PFN1 PGGHG PGK1 PHACTR2 PHB1 PHC2 PHF14 PHF20L1 PHF3 PHGR1 PHPT1 PHYKPL PI4KA PIDD1 PIK3R1 PIM3 PIN1 PINK1 PITPNA PKIB PKP3 PLAAT2 PLAAT4 PLCB3 PLD1 PLEC PLEK2 PLEKHA6 PLEKHG6 PLPP2 PLSCR1 PLXNB2 PMAIP1 PMVK PNISR PNN PNPLA2 PNRC1 POF1B POLD4 POLDIP2 POLE4 POLK POLR2H POLRMT PON2 PPA1 PPDPF PPIA PPIL4 PPIP5K2 PPP1CA PPP1R12A PPP1R15A PPP1R16A PPP1R1B PPP2CB PPP2R1A PPP2R2D PPP2R5A PPP2R5D PPP3CA PPP4R3B PQBP1 PRAP1 PRDM2 PRDX2 PRDX4 PRDX6 PRELID2 PRKAG1 PRKAR2A PRKCA PRKRIP1 PRPF38B PRPF40A PRPF8 PRR15 PRR15L PRRC1 PSAP PSD4 PSEN1 PSMB4 PSMB6 PSMB8 PSMB9 PSMD11 PSMD13 PSMD8 PSME2 PSME3IP1 PTBP1 PTBP3 PTCD3 PTEN PTGR1 PTMA PTPN11 PTPRD PTPRF PUM1 PYCARD QSOX1 RAB10 RAB11A RAB11FIP4 RAB13 RAB17 RAB18 RAB1A RAB22A RAB26 RAB7A RAB8B RABAC1 RABEP2 RABL6 RALB RALBP1 RALY RAMP1 RANGAP1 RARS1 RASGEF1B RASSF6 RASSF7 RB1CC1 RBBP6 RBM22 RBM23 RBM26 RBM3 RBM33 RBM39 RBM47 RBM5 RBM6 RBM8A RCAN1 RDH10 REG1A REG3A REG4 RELA REP15 RER1 RERE RESF1 REST REX1BD RFC1 RGS2 RHOB RHOC RHOG RIC8B RIGI RIN2 RMDN3 RNASE1 RNASEH2C RNF103 RNF149 RNF19A RNPC3 RNPEPL1 ROMO1 RPL10 RPL10A RPL11 RPL12 RPL13 RPL13A RPL15 RPL18A RPL19 RPL21 RPL22 RPL23A RPL26 RPL28 RPL29 RPL3 RPL31 RPL32 RPL34 RPL35 RPL36 RPL36A RPL36AL RPL37 RPL37A RPL4 RPL41 RPL5 RPL6 RPL7 RPL9 RPLP1 RPLP2 RPS11 RPS12 RPS15 RPS15A RPS16 RPS18 RPS19 RPS2 RPS21 RPS24 RPS27 RPS27A RPS29 RPS3A RPS4X RPS6 RPS7 RPS8 RPSA RRAGA RRBP1 RSAD2 RSF1 RSL1D1 RSRC1 RSRC2 RSRP1 RTN3 RUFY1 RUSC1 S100A10 S100A11 S100A16 S100A6 S100G S100P SACK1E SAFB SAMD9 SAMD9L SAMHD1 SAP18 SART1 SAV1 SCAF11 SCAMP2 SCAND1 SCAP SCNN1A SCO2 SCRN2 SDCBP2 SDF4 SDHB SEC11C SEC16A SEC22B SEC61A1 SEC61B SEC61G SEC62 SECTM1 SELENBP1 SELENOH SELENOP SELENOW SEMA3B SEPHS2 SERBP1 SERF2 SERINC2 SERINC3 SERPINA1 SERPINB1 SERPINB6 SETD3 SETD5 SF3B2 SF3B5 SF3B6 SFI1 SFXN3 SGK1 SGSM3 SH2D4A SH3D19 SH3GLB2 SHISA5 SI SIDT2 SIGIRR SIK1 SIVA1 SKAP2 SLC10A2 SLC11A2 SLC12A2 SLC12A7 SLC19A1 SLC20A1 SLC20A2 SLC22A23 SLC25A20 SLC25A3 SLC25A37 SLC25A5 SLC25A6 SLC27A4 SLC28A1 SLC2A12 SLC2A2 SLC2A5 SLC30A1 SLC30A7 SLC30A9 SLC35G1 SLC36A1 SLC37A1 SLC38A1 SLC38A10 SLC38A2 SLC39A11 SLC39A14 SLC39A7 SLC3A1 SLC3A2 SLC43A2 SLC4A4 SLC51A SLC52A1 SLC5A1 SLC5A12 SLC5A9 SLC67A1 SLC6A19 SLC7A8 SLC9A1 SLIRP SLU7 SMAD3 SMAP1 SMARCA2 SMARCA4 SMARCC1 SMARCC2 SMARCD2 SMC3 SMC4 SMC5 SMCO4 SMDT1 SMG7 SMIM12 SMIM14 SMIM15 SMIM20 SMIM22 SMIM24 SMIM5 SND1 SNF8 SNRPB SNRPD2 SNX17 SNX3 SOD1 SOD2 SORL1 SORT1 SOS1 SP110 SPAG4 SPCS1 SPDEF SPG11 SPINK1 SPINK4 SPPL2B SPRING1 SPTBN1 SPTLC2 SPTSSA SQSTM1 SRA1 SREK1 SRGN SRP14 SRP9 SRPRA SRSF11 SRSF5 SRSF9 SS18L2 SSBP3 SSR3 SSRP1 SSX2IP ST14 STAP2 STARD10 STAT1 STAT3 STAT6 STAU1 STK24 STK25 STK4 STOM STOML2 STT3B STX12 STX17 STX3 STX4 STX7 SUB1 SUCLA2 SUGP2 SULT1A1 SULT1A2 SULT2A1 SUMF2 SUOX SUPT6H SURF4 SURF6 SUZ12 SYF2 SYNCRIP SYNE2 SYNGR2 SYNJ2 SYNJ2BP SYP SYS1 SYTL2 TAB2 TACC1 TAF1D TAF7 TAGLN2 TALDO1 TAOK1 TAOK3 TAP1 TAPBP TARDBP TAX1BP1 TAX1BP3 TC2N TCEA3 TCIRG1 TCP1 TDRD7 TECPR1 TEP1 TET2 TEX264 TFF1 TFRC TGOLN2 TIMM23 TIMP2 TJP3 TKT TLE4 TLE5 TLK1 TLN1 TM2D1 TM4SF20 TM6SF2 TM9SF2 TM9SF3 TMA7 TMBIM1 TMBIM6 TMC5 TMCO4 TMED10 TMED3 TMED9 TMEM106C TMEM115 TMEM123 TMEM139 TMEM141 TMEM14C TMEM176B TMEM184A TMEM214 TMEM219 TMEM253 TMEM256 TMEM258 TMEM37 TMEM41A TMEM50A TMEM61 TMEM87B TMEM9B TMF1 TMPRSS15 TMPRSS4 TMSB10 TMT1A TMUB1 TNFAIP3 TNFRSF14 TNFRSF1A TNFSF10 TNFSF15 TNRC6B TOB1 TOLLIP TOM1L1 TOP1 TOP2B TP53I13 TPI1 TPR TPT1 TRAF7 TRAM1 TRANK1 TRAPPC9 TREH TRIM15 TRIM2 TRIM25 TRIM26 TRIM31 TRIM36 TRIM56 TRIP11 TRPM4 TRPT1 TSC22D1 TSC22D3 TSPAN15 TSPAN3 TSPO TTC17 TTC3 TTC39A TTC39B TTC7A TUBA1C TUBA4A TUBB4B TUBGCP2 TXN2 TXNL4A TXNRD1 TYMP U2SURP UAP1 UBA52 UBA7 UBE2A UBE2B UBE2D2 UBE2D3 UBE2H UBE2J1 UBE2K UBE2M UBE2R2 UBE2V2 UBE2Z UBL3 UBN1 UBR2 UBR3 UBR4 UFM1 UGCG UGT2A3 UGT2B7 UHMK1 UNC5CL UPF1 UQCRC1 UQCRH URGCP USH1C USP16 USP22 USP33 USP47 UXT VASP VDAC1 VDAC3 VEGFA VILL VIT VMP1 VNN1 VPS13A VPS13C VPS35 VRK3 VSIR WASHC4 WDR33 WDR45B WEE1 WHAMM WNK1 XAF1 XDH XPNPEP1 XPO1 XRCC4 XRCC5 YBX1 YIPF3 YME1L1 YPEL5 YWHAE YWHAZ ZBED11 ZBTB1 ZBTB21 ZBTB38 ZBTB44 ZC3H11A ZC3H12A ZC3H15 ZC3H18 ZDHHC3 ZDHHC5 ZFAND2A ZFAND5 ZFC3H1 ZFP91 ZG16 ZG16B ZHX1 ZKSCAN1 ZMAT2 ZNF207 ZNF217 ZNF226 ZNF24 ZNF292 ZNF609 ZNF644 ZNF664 ZNF706 ZNF75A ZNF91 ZNHIT1 ZRANB2 ZZEF1
Column: jciinsight-6-148920-s203.xlsx-Supplemental_Table_3D-Supplemental_Table_3D
Caption: Supplemental table 3

Paper: PMC8409978 (part 2 of 2)
